Source: Rummagene, which extracts columns of genes from supplementary tables. Genes are given as human symbols even where the study used another organism, and not in the table's order.

Genes (14): LUC7L, PRPF39, RBM25, SF3A1, SF3A2, SF3A3, SF3B1, SF3B2, SF3B3, SF3B4, SF3B5, SNRNP70, SNRPC, TIA1
Column: emss-77805.nxml--Unnamed_7
Caption: mobile cap-binding complex, Prp5 or the U1 subunit Prp40 (Extended Data Fig. 1b,d,e and **Extended Data Table 1**)  Summary of the components modelled into the A complex cryo-EM densitiesChain IDAU1-70KU1CPRPF39TIA-1LUC7LRBM25SmBSmD3SmD1SmD2SmESmFSmGYU2-A'SF3B1SF3B3SF3B2SF3B4SF3B14bSF3B5SF3A3SF3A2SF3A1I

Paper: PMC6141012
